Source: Rummagene, which extracts columns of genes from supplementary tables. Genes are given as human symbols even where the study used another organism, and not in the table's order.

Genes (492): ABCB11, ABCF1, ABI1, ACSL1, ACSL4, ACTG1, ADAMDEC1, ADAR, AFAP1, AFDN, AGAP4, AHI1, AKAP9, AMN1, ANKRD17, ANKRD36, ANXA2, AP2B1, AP2M1, AP3D1, AP4E1, APAF1, APLP1, APOL1, APP, ARGLU1, ARHGAP30, ARHGAP5, ARL6IP1, ARLN, ARMC10, ARMCX3, ARMCX4, ARPC1B, ARSJ, ASAP1, ASCC3, ASH1L, ASPH, ATP13A3, ATP5F1E, ATP6V1G1, BCLAF1, BCOR, BDP1, BRD2, BTF3, BTK, BTN2A1, C18orf32, C22orf39, C5AR1, CACNB2, CALR, CALU, CAMK2D, CAMK2N1, CANX, CAPN12, CAST, CBLB, CCAR1, CCDC152, CCDC18, CCDC50, CCN1, CCNB1IP1, CCNL1, CCSER2, CD163, CD2, CD63, CDK5RAP2, CDV3, CELF2, CERCAM, CFAP54, CHD4, CHD8, CHD9, CHMP2B, CLTC, CLU, CNTRL, COL1A1, COL1A2, COL28A1, COL3A1, COL4A1, COL5A2, COMP, COPB2, COX7C, CP, CREG1, CSDE1, CSTB, CXCL9, CYP4V2, DAB2, DCN, DDAH1, DDX46, DDX5, DEK, DENND4A, DGAT1, DICER1, DIO2, DNAJB11, DPY19L1, DUOX1, EBPL, EFCAB14, EFHD2, EGR1, EIF1, EIF2S2, EIF3A, EIF4G3, EIF5A, EIF5AL1, EPB41L2, EPS15, ERBIN, ERCC5, ERP29, ERP44, EVI2A, EXOSC8, F3, FAM161B, FAM184B, FBN1, FBP1, FBXW7, FCGR1A, FCRL5, FGFR2, FGR, FILIP1L, FIP1L1, FKBP15, FKBP5, FMNL2, FN1, FNBP1, FNDC3A, FOXJ3, FRMPD1, FSIP2, FTH1, G6PD, GAB3, GAPVD1, GBP2, GBP4, GBP5, GCC1, GHITM, GHR, GIMAP6, GIMAP7, GNAO1, GNAS, GNB1, GOLGA2, GOLGA4, GOLGA8A, GOLGA8B, GOLIM4, GPBP1, GPR173, GRIA2, HECW2, HEXB, HLA-A, HLA-B, HLA-DPB1, HLA-DQB1, HLA-DRB3, HLCS, HLTF, HMGB2, HMGCR, HNRNPA0, HNRNPA2B1, HNRNPA3, HNRNPF, HNRNPK, HPS3, HSP90AB1, HSPD1, HSPH1, ID2, IFI16, IFT122, IFT81, IGFBP7, IGFL4, IGLL5, IL31RA, INO80E, IRAK1BP1, IRF2, IRF2BP2, IRF9, ITGA10, ITGA7, ITGB1, ITM2B, JAML, JMJD8, JUN, KCNH1, KCNJ16, KCNMA1, KCTD12, KDM7A, KHDRBS1, KIF21A, KIF5C, KMT2A, KMT2E, KRAS, KTN1, LAMP1, LARP7, LEO1, LILRB4, LIN7C, LRR1, LRRK2, LTA4H, LUC7L2, LY6G5B, LYZ, MAB21L3, MADD, MAFB, MAP1A, MAP3K1, MAP3K5, MAP9, MCL1, MEF2A, MEF2C, METAP2, MKRN1, MMP13, MOV10, MRC1, MRPL3, MRPS25, MSL1, MSL3, MT-ATP8, MT-CO1, MT-CO3, MT-ND1, MT-ND2, MT-ND4, MT1X, MTPN, MX1, MYO6, NACA, NAMPT, NBN, NBPF14, NBPF19, NBPF9, NCOR1, NDUFB4, NEDD4, NEK5, NFKBIA, NIPBL, NKTR, NLRP2, NME7, NMT1, NOTCH2NLC, NPC2, NPIPA9, NR2F2, NR3C1, NT5C2, NT5DC2, NTRK2, NUCLEOLIN, NUP88, NUP98, OAZ1, OGT, OPA1, OR11A1, OR2AT4, OR5AS1, OR9H1, PABPC4, PAFAH1B1, PAPOLG, PCBP2, PCSK5, PDE8A, PIDD1, PIK3R1, PLEK, PLOD2, PLSCR1, PLTP, PMM2, PNISR, PNRC1, POSTN, PPHLN1, PPIL3, PPIL4, PPP1R12A, PPT1, PRDX1, PRG4, PRKCD, PRMT1, PRP4K, PRPF38B, PSEN2, PSMA7, PSMC4, PSMD1, PTMA, PTPN11, PTPN3, PTPRC, PTPRD, PTPRZ1, PWWP3A, RAB11FIP2, RAB13, RAB14, RAD21, RAD50, RALGAPA1, RASA1, RBM26, RDX, REPS1, RHOA, RIGI, RNF217, RPGRIP1, RPL11, RPL12, RPL13A, RPL17, RPL17-C18orf32, RPL23, RPL31, RPL34, RPL36, RPL36AL, RPL37, RPL41, RPL5, RPL7, RPLP1, RPS23, RPS24, RPS27A, RPS28, RPS3, RPS6, RPS8, RPSA2, RRBP1, RTN4, RYBP, SACK1A, SAMD9L, SAT1, SCN1A, SCN2A, SCN7A, SDK2, SEC62, SEMA6B, SEMA6D, SENP7, SERF2, SETX, SGIP1, SH3GLB1, SH3KBP1, SHTN1, SIRPA, SLC20A1, SLC4A7, SLC7A8, SLC9A4, SLMAP, SMAP2, SMARCA2, SMARCAL1, SMARCE1, SMC1A, SNAP25, SNRNP70, SNRPF, SNX10, SPIN3, SPP1, SPRY1, SREK1, SRGN, SRRM2, SRSF7, ST6GALNAC6, STAMBP, STIL, STXBP1, SULF2, SYT15, TAF1D, TARS3, TASOR2, TAX1BP1, TBC1D30, TBC1D8B, TBCA, TCAF2, TCEAL8, TEX9, TFEC, THBS2, TIMP3, TINF2, TMA7, TMEM67, TNS3, TNXB, TOP1, TOP2B, TPM1, TPT1, TRIM52, TRIP12, TSLIG3B, TTC3, TUBB, TUBB2A, TUT7, TXN, TXNIP, UBD, UBE2D1, UBE2O, UBE3A, UBE4A, UEVLD, UGGT2, UPF2, UPF3A, UQCRB, USP16, USP42, USP53, USP9X, VCL, VMP1, VPS11, VPS13B, WASHC2A, WASHC2C, WDR74, WIPI2, YBX1, YTHDC1, YWHAH, ZBED1, ZC3H11A, ZC3H13, ZC3H4, ZC3H6, ZFP36L1, ZFP36L2, ZFP91, ZMAT1, ZNF385A, ZNF404, ZRANB2, ZRSR2
Column: 12974_2025_3548_MOESM2_ESM.xlsx-Supplementary_File_S2-Gene

Genes (245): AARD, AARS1, ACER3, ADAMDEC1, ADGRB3, AFMID, AIMP1, ALB, AMER3, ANKRD44, AP4S1, APPL2, AQP4, ARMCX3, AS3MT, AXL, BLOC1S6, BPNT1, BTBD9, C1RL, C1orf115, CACNB2, CACNG7, CADM2, CC2D2A, CCDC198, CCN1, CCNB1IP1, CELF4, CEP164, CEP43, CEP97, CFAP251, CHAMP1, CHEK1, CHM, CLN3, CLN6, CNTNAP4, COBL, COL1A2, COL3A1, CORIN, CPEB4, CTCFL, CTNNA1, CTSB, CTSH, CYP2F1, CYP4F3, CYP51A1, DCP1A, DDAH1, DNAJC6, DNM1, DPH3, DPM1, DRC5, DSEL, DSTYK, EDEM3, EIF2AK4, EIF2B1, ELAVL3, EMC1, ETNK1, FAAP20, FAM107A, FAM181B, FAM53C, FDXACB1, FEM1A, FGF13, FGF5, FGFR2, FGR, FKBP5, FN1, GABRB2, GAP43, GNAO1, GON4L, GPALPP1, GPR37, GRHPR, GRIA1, GRIA4, GSS, GSTT4, GTF3C5, HAUS3, HCN1, HLTF, HRK, IBA57, IFT172, IGF2R, INMT, INSYN2B, IRAK1BP1, IREB2, KAT7, KAT8, KCNK12, KCNMB1, KCNN2, KCNN3, KIAA1671, KIAA2012, KIF18B, KMT2A, KRT222, LIG1, LMTK3, LRAT, LRRN4CL, MACROD2, MAN1B1, MAP4K1, MAPK9, MCTS1, METTL25B, MIA3, MOB3B, MOBP, MRO, MRPL28, MRPL48, MRTFB, NABP1, NECAP1, NEFM, NELFCD, NFS1, NGLY1, NOS1, NOVA2, NPC1, NPTX1, OLFM3, OR1F1, PAPOLG, PARN, PAXBP1, PDHX, PER2, PIGN, PINLYP, PKD2L2, PLEKHG1, PLP1, PMP2, POLR1B, PPM1E, PPP2R5C, PPT1, PRELID2, PRKDC, PRR3, PSG2, PTPN1, PTPRT, PVR, R3HDM1, RAB12, RAB21, RAB5C, RANBP17, RASSF8, RBFA, RBL2, RFLNB, RFX2, RPGR, RPS8, RRBP1, S100B, SCN2A, SCN3B, SEMA3E, SEMA4C, SEPTIN14, SEPTIN5, SGPL1, SH3GL3, SLC28A2, SLC39A8, SLC60A2, SLC6A1, SLITRK1, SNCB, SOX7, SPATA33, SPDYA, SPRING1, SRGAP1, SRRM3, SRRM4, SSBP1, STC1, STEAP2, STEAP4, STMN4, STOML1, STOX1, STT3A, SUPT20HL2, SV2A, SYT7, SYTL1, TAF2, TBC1D8B, TBXA2R, TESK2, TIMM50, TMED8, TMEFF2, TMEM41B, TMEM47, TNFSF15, TOGARAM1, TRAF5, TRIM52, TTC21B, TTLL5, TTLL7, TUBE1, UGP2, USP54, VRK1, ZCCHC10, ZDHHC13, ZKSCAN3, ZNF200, ZNF26, ZNF273, ZNF292, ZNF404, ZNF506, ZNF608, ZNF708, ZNF738, ZNFX1, ZNG1C, ZNG1E
Column: 12974_2025_3548_MOESM3_ESM.xlsx-CNSTB_granuloma_vs_CNSTB_normal-genes

Paper: PMC12514826
